Source: Rummagene, which extracts columns of genes from supplementary tables. Genes are given as human symbols even where the study used another organism, and not in the table's order.

Genes (8): CCR4 CD14 CD4 CD8A ENTPD1 FOXP3 IL7R NT5E
Column: ijms-25-02476.nxml-Table_2-Marker

Paper: PMC10931512
